Paper: PMC12824169 (part 3 of 4)
Source: Rummagene, which extracts columns of genes from supplementary tables. Genes are given as human symbols even where the study used another organism, and not in the table's order.

Column: 41598_2025_32503_MOESM1_ESM.xlsx-downregulated_genes-List_of_genes_downregulated_by_tunicamycin_in_HepG2_cells
Genes (1969): A1BG, A1CF, A2M, AAR2, AASS, ABAT, ABCA2, ABCA7, ABCB9, ABCD3, ABHD11, ABHD12, ABHD2, ABTB3, ACAA1, ACACB, ACADS, ACAT2, ACD, ACKR2, ACLY, ACO1, ACOT13, ACOT2, ACOT7, ACOX1, ACSF2, ACSL6, ACSM2A, ACSM2B, ACSS1, ACSS2, ACY3, ADAM15, ADAMTS6, ADAMTSL4, ADCK2, ADD1, ADH6, ADIPOR2, ADISSP, AFDN, AFG2A, AGFG2, AGO1, AGPAT1, AGPAT2, AGPAT3, AGPAT5, AGRN, AGT, AGTRAP, AGXT, AHNAK, AHSA1, AKAP1, AKAP7, AKAP9, AKT2, ALAD, ALDH1B1, ALDH3B1, ALDH4A1, ALDH5A1, ALDOC, ALG1, ALG10B, ALG8, ALYREF, AMBP, AMBRA1, AMDHD2, AMER1, AMN, AMT, ANAPC11, ANAPC15, ANAPC7, ANGPTL1, ANK1, ANK2, ANKLE2, ANKRD17, ANKRD18A, ANKRD26, ANKRD36C, ANKRD9, ANKZF1, ANLN, ANO10, ANO6, ANO8, ANO9, ANPEP, ANTXR1, ANXA11, ANXA9, AP1B1, AP1G1, AP1M1, AP1M2, AP1S1, AP2M1, AP2S1, APBB2, APC, APEH, APH1A, APOA1, APOA2, APOA4, APOA5, APOB, APOBEC3C, APOC1, APOC3, APOH, APOL1, APOL6, ARAP1, ARGLU1, ARHGAP1, ARHGAP10, ARHGAP11A, ARHGAP18, ARHGAP21, ARHGAP26, ARHGAP33, ARHGDIA, ARHGEF12, ARHGEF17, ARHGEF26, ARHGEF3, ARHGEF39, ARHGEF40, ARL6IP5, ARMC1, ARSI, ARSL, ART4, ASAH1, ASAP3, ASB9, ASF1B, ASPM, ASPNAT, ASPSCR1, ASRGL1, ASXL1, ATAD2, ATAD5, ATF6B, ATG16L2, ATG9A, ATOX1, ATP11C, ATP1A1, ATP1B1, ATP2B2, ATP5IF1, ATP5MC1, ATP5ME, ATP5MG, ATP5MGL, ATP5MJ, ATP6AP1, ATP6V0E1, ATP6V0E2, ATP9A, ATRIP, ATRX, ATXN7, AUNIP, AURKA, AURKB, AVPI1, AXIN2, B3GAT3, B3GLCT, B4GALNT4, B4GAT1, BANP, BARD1, BAZ1B, BCAM, BCKDK, BCL2L12, BCL3, BCL6, BCR, BHMT, BICD2, BIRC5, BIRC6, BLM, BLOC1S1, BLTP1, BMP4, BMP8B, BMPR2, BOD1L1, BOK, BPTF, BRCA1, BRCA2, BRD9, BRF1, BRI3BP, BRIP1, BRWD3, BST2, BTN3A2, BUB1, BUB1B, C19orf12, C19orf25, C1QTNF3, C1S, C1orf115, C1orf116, C1orf35, C20orf204, C21orf58, C2orf72, C3, C6orf89, CABIN1, CACNB4, CADM1, CALD1, CALM1, CALM3, CAMK2D, CAPN3, CAPS, CARS2, CASP2, CASP6, CAT, CAVIN1, CBX2, CBX3, CBX5, CCDC102A, CCDC117, CCDC138, CCDC14, CCDC142, CCDC15, CCDC150, CCDC170, CCDC183, CCDC34, CCDC69, CCDC71, CCDC77, CCNA2, CCND1, CCNE1, CCNF, CCP110, CCR10, CCR6, CD276, CD320, CD46, CD59, CD68, CD7, CD74, CD99L2, CDC25A, CDC25B, CDC25C, CDC6, CDCA2, CDCA3, CDCA4, CDCA5, CDCA7, CDCA8, CDH16, CDH2, CDK1, CDK10, CDK11A, CDK19, CDK2, CDK3, CDK5RAP2, CDKN1A, CDKN2C, CDS1, CDT1, CEBPA, CELSR2, CENPC, CENPE, CENPF, CENPI, CENPK, CENPL, CENPM, CENPO, CENPQ, CENPU, CENPW, CENPX, CEP131, CEP135, CEP152, CEP162, CEP192, CEP250, CEP295, CEP350, CEP72, CEP78, CEPT1, CERS4, CERT1, CES2, CES3, CETN3, CFAP44, CFI, CGNL1, CHAF1A, CHAF1B, CHD1L, CHD2, CHD4, CHD6, CHD8, CHDH, CHEK1, CHERP, CHID1, CHST12, CHST13, CHST9, CHTF18, CHTF8, CIAO1, CIC, CIDEC, CIP2A, CIT, CKAP2, CKAP2L, CKB, CLASRP, CLCN5, CLDN11, CLDN19, CLDN2, CLMN, CLN3, CLN6, CLPTM1, CLSPN, CLSTN1, CLTA, CLTCL1, CLU, CMTM6, CMTR1, CNNM3, CNOT11, CNP, CNPY2, CNTLN, CNTNAP2, COA3, COBL, COBLL1, COG4, COL18A1, COL27A1, COLEC11, COLGALT1, COMMD4, COMMD9, COPRS, COPS9, CORO2A, COX14, COX16, COX6B1, COX7A2, COX7C, CP, CPAP, CPB2, CPLANE1, CPSF3, CPT1A, CREB3L3, CRIP2, CRLF1, CRYAA, CRYBG1, CSAD, CSE1L, CST3, CTCF, CTDSP1, CTDSPL2, CTPS2, CTSA, CTSD, CTSH, CUL7, CUTA, CWF19L2, CX3CL1, CXADR, CXXC1, CXXC5, CYB561A3, CYB5B, CYBC1, CYFIP2, CYGB, CYP27A1, CYP2W1, CYP3A5, CYP3A7, CYP4F12, CYP4F2, CYP8B1, CYREN, D2HGDH, DAAM1, DAB2, DAB2IP, DAG1, DBF4, DBF4B, DBI, DCAF15, DCAF16, DCAF7, DCAKD, DCBLD1, DCD, DCDC2, DDAH1, DDB2, DDI2, DDR1, DDT, DDX17, DDX39A, DEK, DENND4C, DENND5B, DEPDC1, DGAT1, DGAT2, DGCR2, DGCR8, DHCR24, DHCR7, DHFR, DHRS1, DHRS13, DHX30, DIAPH1, DIAPH3, DICER1, DIDO1, DIO1, DIP2A, DIXDC1, DLG1, DLGAP5, DLX4, DLX6, DMD, DMTF1, DMTN, DMXL2, DNAJB1, DNAJC9, DNASE1, DNM1L, DNMT1, DNMT3B, DOHH, DOK4, DONSON, DPEP1, DPF3, DPM3, DQX1, DRC1, DROSHA, DSN1, DTL, DTX3L, DTX4, DUS2, DUSP9, DUT, DVL2, DYNC1H1, DYNC1LI2, DYNC2I2, DZIP1, DZIP3, E2F1, E2F2, E2F7, E2F8, EBLN2, EBP, ECE1, ECH1, ECHDC2, ECHS1, EDARADD, EDRF1, EEA1, EEIG1, EFHD2, EFNA1, EFNA2, EHBP1L1, EHD1, EHHADH, EHMT2, EIF2AK4, EIF4E2, ELAC2, ELOVL1, ELOVL2, ELOVL3, ELOVL6, ELP1, EME1, EML6, EMP2, ENC1, ENDOG, ENDOV, ENGASE, ENO2, ENO3, ENPP2, ENTPD5, ENTPD6, ENTREP3, EPB41L1, EPB41L2, EPHA1, EPHX1, EPHX2, EPM2AIP1, EPN1, EPN2, EPS8L2, ERAP2, ERBB2, ERBB3, ERC1, ERCC6L, ERG28, ERGIC1, ERICH4, ERMP1, ERP27, ESCO2, ESPN, ETFB, ETNK2, EVL, EXO1, EXO5, EXOC3L4, EXOG, EXOSC2, EXTL2, EZH2, EZR, F10, F11, F5, FAABTP, FAAP24, FABP1, FADS1, FADS2, FAM111A, FAM111B, FAM114A1, FAM161A, FAM169A, FAM184A, FAM20A, FAM20C, FAM234A, FAM3B, FAM43B, FANCA, FANCB, FANCD2, FANCG, FANCI, FANCM, FARP1, FASN, FASTK, FAXDC2, FBL, FBLN1, FBXL5, FBXO44, FBXO5, FBXW2, FCGRT, FDFT1, FDPS, FDXR, FEN1, FER, FGA, FGB, FGF11, FGFBP3, FGFR1, FGFR4, FGL1, FHOD1, FIBCD1, FIGN, FIRRM, FKBP15, FKBP1B, FKBP3, FLOT2, FMNL2, FMO5, FN3K, FN3KRP, FNDC10, FNDC5, FNIP1, FNIP2, FNTB, FOXM1, FOXRED2, FRMD8, FRYL, FSAF1, FSCN1, FTCD, FTSJ3, FYB1, FYB2, FZD4, G2E3, GAB1, GAL3ST1, GALK1, GALM, GALNT1, GALR2, GAMT, GAS2L1, GAS2L3, GASK1B, GATAD2B, GATD1, GATD3, GBF1, GCHFR, GCN1, GCNT2, GDA, GDE1, GDPD3, GDPD5, GEMIN4, GFER, GGA3, GGCX, GGT1, GINS1, GINS2, GINS4, GIPC1, GIPC2, GJB1, GJC2, GLB1, GLB1L, GLMP, GLO1, GLT8D1, GLYCTK, GM2A, GMEB1, GMNN, GMPS, GNAI2, GNPAT, GNPTAB, GOLGA8A, GPAM, GPAT4, GPATCH1, GPATCH8, GPC1, GPC3, GPER1, GPHA2, GPR107, GPR153, GPS1, GPX2, GPX3, GRB7, GREB1, GRN, GSDMD, GSN, GSTK1, GSTM4, GSTO1, GTSE1, GUCD1, GUSB, GXYLT1, GYG2, H1-10, H1-2, H1-3, H1-4, H2AC20, H2AZ2, H4C3, H6PD, HAAO, HACD2, HACD3, HADHA, HASPIN, HAUS1, HAUS3, HAUS5, HAUS6, HAUS7, HAUS8, HBQ1, HCFC1R1, HDAC10, HDAC6, HDGFL2, HDHD2, HDHD3, HECTD1, HELLS, HELZ, HEPACAM, HERC1, HES4, HES6, HEXD, HGD, HGSNAT, HIC2, HIF1A, HJURP, HLF, HLTF, HMGA2, HMGCR, HMGCS1, HMGN2, HMGN3, HMGXB4, HMMR, HMOX1, HNF1A, HNRNPDL, HNRNPUL2, HOOK3, HOXA4, HOXC5, HOXD3, HP, HPN, HPX, HRAS, HROB, HS1BP3, HSD17B2, HSD3B7, HSDL2, HSP90AA1, HSPA4L, HSPB1, HSPG2, HSPH1, HTT, HUNK, HYAL1, ICAM3, ICMT, ICOSLG, ID1, ID2, IDH2, IFFO1, IFI6, IFITM2, IFT122, IGDCC3, IGF1R, IGF2, IGF2BP1, IHH, IL10RB, IL11RA, IL17RA, IL17RE, IL1R1, IL1R2, IL1RAP, IL1RN, IL22RA1, IL40, INCENP, INIP, INPP5D, INTU, IPO8, IPO9, IQGAP2, IQGAP3, IQSEC1, ISM2, IST1, ITFG2, ITGA1, ITGB2, ITGB3BP, ITGB4, ITGB5, ITIH3, ITM2B, ITPR2, ITSN1, JAK1, JAK3, JMJD8, KANK1, KANK2, KANK4, KANSL3, KAZALD1, KBTBD7, KCNG2, KDELR1, KDM2B, KIAA0319L, KIAA0586, KIAA1671, KIF11, KIF14, KIF15, KIF18A, KIF1B, KIF20B, KIF22, KIF23, KIF4A, KIFBP, KIFC1, KIFC2, KISS1R, KITLG, KLB, KLC4, KLF3, KLHDC2, KLHDC4, KMT2A, KMT2C, KMT2E, KMT5C, KNG1, KNL1, KNTC1, KPNA3, LAD1, LAMC1, LANCL1, LARGE1, LARGE2, LARP7, LARS2, LCOR, LDLR, LDLRAD4, LEAP2, LEPROTL1, LETMD1, LGALS2, LGALS3BP, LGR4, LIG1, LIMA1, LIPC, LITAF, LLGL2, LMAN2L, LMF2, LMNB1, LMO7, LMTK1, LONP2, LPCAT1, LPIN3, LRG1, LRP3, LRPAP1, LRR1, LRRC14, LRRC23, LRRC40, LRRC45, LRRCC1, LSM11, LSM7, LSS, LTB4R, LTBP3, LTBR, LUC7L3, LUZP1, LYN, MAB21L4, MAEA, MAGED1, MAGED2, MALSU1, MALT1, MAN2B2, MAP3K1, MAP3K3, MAP3K4, MAP3K6, MAP4K4, MAPK14, MAPK3, MAPRE2, MAPT, MARVELD3, MAST4, MASTL, MAT1A, MATN3, MATR3, MBD3, MBNL3, MBOAT7, MCCC1, MCHR1, MCM10, MCM2, MCM3, MCM4, MCM5, MCM6, MCM7, MCM8, MDH1, MED24, MED4, MEIS2, MELTF, MERTK, METAP2, MFAP1, MGAT4B, MGAT5, MGME1, MICB, MICOS10, MIMS2, MINK1, MIS18A, MIS18BP1, MIXL1, MKI67, MLH3, MLXIPL, MMAB, MMP15, MMS22L, MND1, MNS1, MOB3A, MOGAT2, MOGAT3, MOV10, MPC1, MPDU1, MPHOSPH6, MPHOSPH9, MPRIP, MR1, MRAP, MRE11, MRFAP1L1, MRNIP, MRPL27, MRPL40, MRPL43, MRPL46, MRPL55, MRPS26, MRPS34, MRTFB, MSH2, MSH3, MSH6, MSMO1, MT1E, MT1F, MT1G, MT2A, MTARC1, MTBP, MTCH1, MTF2, MTHFD1, MTUS1, MUL1, MVB12B, MVD, MVK, MVP, MXD4, MXRA8, MYBL1, MYBL2, MYH10, MYL6B, MYLK, MYO5C, MYO7A, MYOM1, MYORG, MYRIP, MZT2B, NAA38, NAALADL1, NAB1, NACC2, NAGPA, NAP1L4, NARF, NASP, NAT14, NAT8, NBEAL2, NCAPG, NCAPH, NCAPH2, NCLN, NCOR2, NDC80, NDRG1, NDRG2, NDRG3, NDST1, NDUFA10, NDUFA11, NDUFA2, NDUFA9, NDUFB10, NDUFB2, NDUFB8, NDUFC2, NDUFS5, NEB, NECTIN2, NECTIN3, NEDD4L, NEDD8, NEDD9, NEIL3, NEK6, NEK8, NEK9, NELFB, NENF, NEO1, NEU1, NEU4, NF1, NFATC2, NFATC2IP, NFE2, NFIA, NGEF, NHERF1, NHLRC3, NID1, NINJ2, NIPBL, NIPSNAP1, NKD1, NKTR, NLGN2, NME2, NME4, NMI, NMT2, NNT, NOD1, NOL4, NOP56, NOP9, NOS1AP, NOS2, NOSIP, NOTCH1, NPAT, NPC1L1, NPC2, NPEPPS, NPNT, NPTXR, NR1D2, NR2F1, NR2F2, NR2F6, NR3C1, NRBP1, NRDC, NREP, NRGN, NRIP1, NRM, NRP1, NSD2, NSDHL, NTAN1, NTHL1, NUBP2, NUDCD3, NUDT1, NUDT16L1, NUF2, NUMA1, NUP107, NUP210, NUP214, NUP43, NUP62, NUP85, NUSAP1, NXN, OAS3, OAZ2, OBI1, OBSL1, ODAM, OFD1, OGFOD3, OGFR, OGG1, OIP5, OLFML3, OPLAH, ORAI3, ORC1, ORMDL2, OSBPL10, OSBPL3, OTULINL, OXER1, OXR1, P2RY8, P3H4, PACSIN3, PAFAH1B3, PALM, PALM3, PALMD, PALS1, PANK2, PAQR4, PAQR7, PAQR8, PARD6A, PARP14, PARP2, PARPBP, PASK, PBK, PBLD, PBX3, PBXIP1, PCED1A, PCLAF, PCM1, PCNA, PCNT, PCOLCE, PCSK9, PCYT1B, PCYT2, PDE11A, PDLIM2, PDPR, PDS5B, PEAK1, PEBP1, PEG10, PET100, PEX1, PFDN5, PGAP1, PGC, PGP, PGPEP1, PGRMC1, PHACTR2, PHF11, PHF14, PHF19, PHF3, PHF6, PHIP, PHLDB1, PHLDB2, PHLPP1, PHRF1, PHTF2, PHYHIPL, PIAS4, PIDD1, PIEZO2, PIF1, PIGQ, PIGT, PIGX, PIGZ, PIK3R4, PILRB, PIN1, PIP4P1, PIPOX, PITPNM2, PIWIL2, PKD1, PKM, PKMYT1, PKN2, PKN3, PKP2, PKP4, PLA2G12B, PLA2G15, PLA2G2A, PLAAT3, PLCXD1, PLD1, PLEKHA6, PLEKHB1, PLEKHG3, PLEKHJ1, PLK1, PLLP, PLOD1, PLPP3, PLXNB1, PLXNB2, PMF1, PMM1, PMP22, PNKD, PNKP, PNN, PNPLA3, PNPLA6, POC1A, POLA1, POLA2, POLB, POLD1, POLD3, POLDIP3, POLE, POLQ, POLR2A, POLR2E, POLR2J, POLR2L, POLRMT, POMGNT2, PON2, POP5, POP7, POU2F1, PPFIBP2, PPHLN1, PPIG, PPIH, PPP1R12A, PPP1R12B, PPP1R16A, PPP1R37, PPP1R3C, PPP1R9A, PPP2R1B, PPP2R5D, PPP4R2, PPT1, PRADC1, PRC1, PRCP, PRDX1, PRELID3A, PRF1, PRIM2, PRKCA, PRKD3, PRMT2, PRMT7, PRODH2, PROS1, PROX1, PROZ, PRP4K, PRPF19, PRPF3, PRPF38A, PRPF40A, PRPF6, PRR11, PRR12, PRRC2C, PRRG4, PRXL2A, PSD3, PSMB6, PSMB9, PSMC1, PSMC3IP, PSMD1, PSMD3, PSME2, PSPC1, PSRC1, PTCD3, PTK7, PTMA, PTPN18, PTPRM, PTPRS, PTPRU, PTTG1, PURA, PXMP2, PYGL, QARS1, QDPR, QPRT, QTRT1, RAB11FIP1, RAB11FIP3, RAB11FIP4, RAB12, RAB15, RAB17, RAB42, RAB8A, RABEPK, RABGAP1, RABL6, RAD18, RAD21, RAD23A, RAD51, RAD51AP1, RAE1, RALGAPA1, RALGAPA2, RANBP1, RANBP3, RANGAP1, RARRES2, RASSF4, RAVER1, RBIS, RBL1, RBM10, RBM25, RBM33, RBM4, RBM43, RBP5, RBX1, RCCD1, RDH11, RDX, RECQL4, RECQL5, REEP4, REEP6, REL, RELA, RELL1, RELN, RERE, REST, RETREG2, RETREG3, REV3L, RFC1, RFC2, RFC3, RFC4, RFC5, RFX1, RFX2, RGS12, RGS3, RHBG, RHOBTB1, RHOBTB2, RHOT2, RIC8A, RIF1, RIMS3, RMDN2, RMI2, RNASEH2A, RNASEH2C, RNASET2, RNF121, RNF144A, RNF145, RNF167, RNF168, RNF208, RNF213, RNF26, RNF43, RNFT2, ROCK2, ROGDI, RPA1, RPA3, RPRD2, RPS27L, RRAGD, RRBP1, RRM1, RRM2, RRP36, RRP7A, RSRC1, RSRC2, RTF2, RTKN2, RUSC1, RXRA, RXRB, S100A1, S100A13, S100PBP, SAA4, SAAL1, SAC3D1, SAMHD1, SAMM50, SARDH, SARS2, SASH1, SASS6, SAT2, SCAF11, SCAMP4, SCAPER, SCARA3, SCD, SCGN, SCN1A, SCN1B, SCN9A, SCRIB, SCRN2, SDC1, SDHA, SELENBP1, SELENOO, SELENOW, SEMA3A, SEMA3G, SEMA6A, SEMA6B, SEMA6C, SEPTIN11, SEPTIN9, SERGEF, SERPINA11, SERPINA4, SERPINA5, SERPINA6, SERPINA7, SERPIND1, SERPINF2, SETBP1, SETD5, SF3B1, SF3B3, SFI1, SFXN2, SFXN3, SGK1, SGK2, SGO1, SGO2, SGSM2, SH2B1, SH3BP1, SH3BP2, SH3BP5L, SH3PXD2A, SHANK2, SHF, SHISA5, SHPK, SHROOM1, SIDT2, SIGMAR1, SIK2, SIPA1, SIVA1, SKA1, SKA2, SKA3, SKAP2, SKI, SKP2, SLC13A3, SLC13A5, SLC16A13, SLC16A3, SLC16A9, SLC22A1, SLC22A7, SLC23A1, SLC25A1, SLC25A10, SLC25A11, SLC25A20, SLC25A42, SLC25A45, SLC25A47, SLC26A1, SLC26A6, SLC27A3, SLC27A5, SLC29A4, SLC2A14, SLC2A2, SLC2A3, SLC2A4RG, SLC30A10, SLC30A3, SLC35B4, SLC37A4, SLC38A10, SLC38A11, SLC38A12, SLC39A1, SLC39A4, SLC44A4, SLC46A1, SLC47A1, SLC5A11, SLC5A6, SLC5A9, SLC61A1, SLC66A2, SLC67A1, SLC68A1, SLC7A5, SLC7A6, SLC7A6OS, SLCO2B1, SLCO4A1, SLCO4C1, SLF1, SLF2, SLX4, SMAGP, SMARCA1, SMARCA4, SMARCC2, SMARCD2, SMC1A, SMC2, SMC3, SMC4, SMCHD1, SMCO4, SMG6, SMG9, SMIM24, SMIM29, SMLR1, SMO, SMOC1, SMPD4, SMYD3, SNAP29, SNRNP25, SNRNP48, SNRPE, SNRPN, SNTB2, SNX10, SNX17, SNX22, SNX8, SOAT1, SOAT2, SON, SORBS1, SORBS2, SORBS3, SORT1, SOX5, SOX6, SPAG5, SPAG7, SPARC, SPATA20, SPATA33, SPATS2, SPC24, SPC25, SPDL1, SPECC1, SPG7, SPIN4, SPIRE2, SPOUT1, SPR, SPTLC3, SQLE, SREBF2, SREK1, SRR, SRRM1, SRRM3, SRRT, SRSF11, SRSF5, SRSF6, SSC4D, SSUH2, SSX2IP, ST3GAL6, STARD3, STARD9, STAT3, STAT5A, STIM1, STK3, STK38, STMN1, STX10, SUGP1, SUGP2, SULT2A1, SUMF1, SUMO2, SUMO3, SUOX, SUPT16H, SUPT6H, SUSD2, SUV39H1, SUZ12, SV2A, SVIP, SYMPK, SYN3, SYNE2, SYNE4, SYNGR2, SYT8, SYTL2, TACC1, TAF11, TAF1C, TAMALIN, TAOK2, TAOK3, TAPBP, TAS1R1, TBC1D22A, TBC1D5, TBC1D9, TBCD, TBX10, TBX2, TBX3, TBX4, TCEA3, TCF19, TCF7, TCHP, TCOF1, TEAD1, TEAD4, TECPR1, TEDC1, TEDC2, TET1, TF, TFDP2, TFPI, TGFBR3, TGOLN2, THEM6, THOP1, THRAP3, THYN1, TIA1, TICRR, TIGD3, TIMELESS, TIMP2, TINAGL1, TIPE1, TIPE3, TJP2, TJP3, TK1, TKFC, TKT, TLCD4, TLE5, TLN2, TM4SF1, TM7SF2, TMEM106C, TMEM107, TMEM109, TMEM11, TMEM121, TMEM132A, TMEM135, TMEM141, TMEM161A, TMEM164, TMEM165, TMEM169, TMEM179B, TMEM181, TMEM184B, TMEM201, TMEM205, TMEM221, TMEM223, TMEM245, TMEM37, TMEM38A, TMEM41A, TMEM45B, TMEM51, TMEM53, TMEM60, TMEM63A, TMEM82, TMEM97, TMEM98, TMPO, TMT1B, TMUB2, TNFAIP3, TNFRSF10C, TNFRSF11A, TNFRSF14, TNFRSF19, TNFSF14, TNS2, TOMM7, TOP2A, TOP3A, TOPBP1, TOPORS, TOR1AIP2, TOR3A, TOR4A, TP73, TPGS2, TPI1, TPM1, TPR, TPRN, TPX2, TRA2A, TRAIP, TRAPPC2L, TRIAP1, TRIM14, TRIM24, TRIM26, TRIM50, TRIM56, TRIM71, TRIP11, TRMT5, TRMU, TRPM7, TRPV4, TSEN54, TSHZ1, TSPAN4, TSPAN6, TSPAN9, TSR2, TTC1, TTC31, TTC38, TTC39C, TTC6, TTF2, TTI1, TTLL4, TTLL5, TTR, TUBA1B, TUBB, TUBB1, TUBB4B, TUBD1, TUBG1, TUT4, TUT7, TWF2, TXNDC16, TYMS, UACA, UBA7, UBAC1, UBAP2, UBAP2L, UBE2L6, UBL7, UBN1, UBR7, UCK1, UGT2B10, UHMK1, ULK1, ULK4, UMPS, UNC45A, UNC93A, UNG, UPF1, UPK3A, UQCR10, UQCRQ, USP1, USP18, USP2, USP37, VANGL1, VARS2, VAV3, VCF2, VDAC3, VIL1, VPS13C, VRK1, VRK3, VSIG10, VSNL1, VWA1, VWCE, WAPL, WDHD1, WDR54, WDR62, WDR72, WDR76, WDR83OS, WDR90, WEE1, WHAMM, WNK2, WWC1, WWTR1, XBP1, XPO1, XRCC1, XRCC2, XRCC3, YEATS4, YIF1A, YLPM1, YTHDC1, YTHDF3, ZBED1, ZBTB33, ZBTB38, ZBTB40, ZBTB47, ZC3H13, ZC3H18, ZC3H4, ZCCHC2, ZDHHC9, ZER1, ZFHX3, ZFYVE16, ZFYVE19, ZFYVE21, ZGRF1, ZKSCAN1, ZMYM3, ZNF101, ZNF106, ZNF205, ZNF207, ZNF217, ZNF219, ZNF236, ZNF264, ZNF3, ZNF318, ZNF331, ZNF358, ZNF362, ZNF367, ZNF385B, ZNF397, ZNF407, ZNF426, ZNF43, ZNF440, ZNF444, ZNF483, ZNF512, ZNF524, ZNF620, ZNF675, ZNF69, ZNF692, ZNF703, ZNF714, ZNF724, ZNF790, ZNF827, ZWINT

Column: 41598_2025_32503_MOESM1_ESM.xlsx-downregulated_genes-Unnamed_1
Genes (1987): A1BG, A1CF, A2M, AAR2, AASS, ABAT, ABCA2, ABCA7, ABCB9, ABCD3, ABHD11, ABHD12, ABHD2, ABTB3, ACAA1, ACACA, ACACB, ACADS, ACAT2, ACD, ACKR2, ACLY, ACO1, ACOT13, ACOT2, ACOT7, ACOX1, ACSF2, ACSL6, ACSM2A, ACSM2B, ACSS1, ACSS2, ACY3, ADAM15, ADAMTS6, ADAMTSL4, ADCK2, ADD1, ADH6, ADIPOR2, ADISSP, AFDN, AFG2A, AGFG2, AGO1, AGPAT1, AGPAT2, AGPAT3, AGPAT5, AGRN, AGT, AGTRAP, AGXT, AHNAK, AHSA1, AKAP1, AKAP7, AKAP9, AKT2, ALAD, ALDH1B1, ALDH3B1, ALDH4A1, ALDH5A1, ALDOC, ALG1, ALG10B, ALG8, ALYREF, AMBP, AMBRA1, AMDHD2, AMER1, AMN, AMT, ANAPC11, ANAPC15, ANAPC7, ANGPTL1, ANK1, ANK2, ANKLE2, ANKRD17, ANKRD18A, ANKRD26, ANKRD36C, ANKRD9, ANKZF1, ANLN, ANO10, ANO6, ANO8, ANO9, ANPEP, ANTXR1, ANXA11, ANXA9, AP1B1, AP1G1, AP1M1, AP1M2, AP1S1, AP2M1, AP2S1, APBB2, APC, APEH, APH1A, APOA1, APOA2, APOA4, APOA5, APOB, APOBEC3C, APOC1, APOC3, APOH, APOL1, APOL6, ARAP1, ARGLU1, ARHGAP1, ARHGAP10, ARHGAP11A, ARHGAP11B, ARHGAP18, ARHGAP21, ARHGAP26, ARHGAP33, ARHGDIA, ARHGEF12, ARHGEF17, ARHGEF26, ARHGEF3, ARHGEF39, ARHGEF40, ARL6IP5, ARMC1, ARSI, ARSL, ART4, ASAH1, ASAP3, ASB9, ASF1B, ASPM, ASPNAT, ASPSCR1, ASRGL1, ASXL1, ATAD2, ATAD5, ATF6B, ATG16L2, ATG9A, ATOX1, ATP11C, ATP1A1, ATP1B1, ATP2B2, ATP5IF1, ATP5MC1, ATP5ME, ATP5MG, ATP5MGL, ATP5MJ, ATP6AP1, ATP6V0E1, ATP6V0E2, ATP9A, ATRIP, ATRX, ATXN7, AUNIP, AURKA, AURKB, AVPI1, AXIN2, B3GAT3, B3GLCT, B4GALNT4, BANP, BARD1, BAZ1B, BCAM, BCKDK, BCL2L12, BCL3, BCL6, BCR, BHMT, BICD2, BIRC5, BIRC6, BLM, BLOC1S1, BLTP1, BMP4, BMP8B, BMPR2, BOD1L1, BOK, BPTF, BRCA1, BRCA2, BRD9, BRF1, BRI3BP, BRIP1, BRWD3, BST2, BTN3A2, BUB1, BUB1B, C19orf12, C19orf25, C1QTNF3, C1S, C1orf115, C1orf116, C1orf35, C20orf204, C21orf58, C2orf72, C3, C6orf89, CABIN1, CACNB4, CADM1, CALD1, CALM1, CALM3, CAMK2D, CAPN3, CAPS, CARS2, CASP2, CASP6, CAT, CAVIN1, CBX2, CBX3, CBX5, CCDC102A, CCDC117, CCDC138, CCDC14, CCDC142, CCDC15, CCDC150, CCDC170, CCDC183, CCDC34, CCDC69, CCDC71, CCDC77, CCL15, CCL16, CCNA2, CCND1, CCNE1, CCNF, CCP110, CCR10, CCR6, CD276, CD320, CD46, CD59, CD68, CD7, CD74, CD99L2, CDC25A, CDC25B, CDC25C, CDC6, CDCA2, CDCA3, CDCA4, CDCA5, CDCA7, CDCA8, CDH16, CDH2, CDK1, CDK10, CDK11A, CDK19, CDK2, CDK3, CDK5RAP2, CDKN1A, CDKN2C, CDS1, CDT1, CEBPA, CELSR2, CENPC, CENPE, CENPF, CENPI, CENPK, CENPL, CENPM, CENPO, CENPQ, CENPU, CENPW, CEP135, CEP152, CEP162, CEP192, CEP250, CEP295, CEP350, CEP72, CEP78, CEPT1, CERS4, CERT1, CES2, CES3, CETN3, CFAP44, CFI, CGNL1, CHAF1A, CHAF1B, CHD1L, CHD2, CHD4, CHD6, CHD8, CHDH, CHEK1, CHERP, CHID1, CHST12, CHST13, CHST9, CHTF18, CHTF8, CIAO1, CIC, CIDEC, CIP2A, CIT, CKAP2, CKAP2L, CKB, CLASRP, CLCN5, CLDN11, CLDN19, CLDN2, CLMN, CLN3, CLN6, CLPTM1, CLSPN, CLSTN1, CLTA, CLTCL1, CLU, CMTM6, CMTR1, CNNM3, CNOT11, CNP, CNPY2, CNTLN, CNTNAP2, COA3, COBL, COBLL1, COG4, COL18A1, COL27A1, COLEC11, COLGALT1, COMMD4, COMMD9, COPRS, COPS9, CORO2A, COX14, COX16, COX6B1, COX7A2, COX7C, CP, CPAP, CPB2, CPLANE1, CPSF3, CPT1A, CREB3L3, CRIP2, CRLF1, CRYAA, CRYBG3, CSAD, CSE1L, CST3, CTCF, CTDSP1, CTDSPL2, CTPS2, CTSA, CTSD, CTSH, CUL7, CUTA, CWF19L2, CX3CL1, CXADR, CXXC1, CXXC5, CYB561A3, CYB5B, CYBC1, CYFIP2, CYGB, CYP27A1, CYP2W1, CYP3A5, CYP3A7, CYP4F12, CYP4F2, CYP8B1, CYREN, D2HGDH, DAAM1, DAB2, DAB2IP, DAG1, DBF4, DBF4B, DBI, DCAF15, DCAF16, DCAF7, DCAKD, DCBLD1, DCD, DCDC2, DDAH1, DDB2, DDI2, DDR1, DDT, DDX17, DDX39A, DDX52, DEK, DENND4C, DENND5B, DEPDC1, DGAT1, DGAT2, DGCR2, DGCR8, DHCR24, DHCR7, DHFR, DHRS1, DHRS13, DHX30, DIAPH1, DIAPH3, DICER1, DIDO1, DIO1, DIP2A, DIXDC1, DLG1, DLGAP5, DLX4, DLX6, DMD, DMTF1, DMTN, DMXL2, DNAJB1, DNAJC9, DNASE1, DNM1L, DNMT1, DNMT3B, DOHH, DOK4, DONSON, DPEP1, DPF3, DPM3, DQX1, DRC1, DROSHA, DSN1, DTL, DTX3L, DTX4, DUS2, DUSP9, DUT, DVL2, DYNC1H1, DYNC1LI2, DYNC2I2, DZIP1, DZIP3, E2F1, E2F2, E2F7, E2F8, EBLN2, EBP, ECE1, ECH1, ECHDC2, ECHS1, EDARADD, EDRF1, EEA1, EEIG1, EFHD2, EFNA1, EFNA2, EHBP1L1, EHD1, EHHADH, EHMT2, EIF2AK4, EIF4E2, ELAC2, ELOVL1, ELOVL2, ELOVL3, ELOVL6, ELP1, EME1, EML6, EMP2, ENC1, ENDOG, ENDOV, ENGASE, ENO2, ENO3, ENPP2, ENTPD5, ENTPD6, ENTREP3, EPB41L1, EPB41L2, EPHA1, EPHX1, EPHX2, EPM2AIP1, EPN1, EPN2, EPPK1, EPS8L2, ERAP2, ERBB2, ERBB3, ERC1, ERCC6L, ERG28, ERGIC1, ERICH4, ERMP1, ERP27, ESCO2, ESPN, ETFB, ETNK2, EVL, EXO1, EXO5, EXOC3L4, EXOG, EXOSC2, EXTL2, EZH2, EZR, F10, F11, F5, FAABTP, FAAP24, FABP1, FADS1, FADS2, FAM111A, FAM111B, FAM114A1, FAM161A, FAM169A, FAM174C, FAM184A, FAM20A, FAM20C, FAM234A, FAM3B, FAM43B, FANCA, FANCB, FANCD2, FANCG, FANCI, FANCM, FARP1, FASN, FASTK, FAXDC2, FBL, FBLN1, FBXL5, FBXO44, FBXO5, FBXW2, FCGBP, FCGRT, FDFT1, FDPS, FDXR, FEN1, FER, FGA, FGB, FGF11, FGFBP3, FGFR1, FGFR4, FGL1, FHOD1, FIBCD1, FIGN, FIRRM, FKBP15, FKBP1B, FKBP3, FLOT2, FMNL2, FMO5, FN3K, FN3KRP, FNDC10, FNDC5, FNIP1, FNIP2, FNTB, FOXM1, FOXRED2, FRMD8, FRYL, FSAF1, FSCN1, FTCD, FTSJ3, FYB1, FYB2, FZD4, G2E3, GAB1, GAL3ST1, GALK1, GALM, GALNT1, GALR2, GAMT, GAS2L1, GAS2L3, GASK1B, GATAD2B, GATD1, GATD3, GBF1, GCHFR, GCN1, GCNT2, GDA, GDE1, GDPD3, GDPD5, GEMIN4, GFER, GGA3, GGCX, GGNBP2, GGT1, GINS1, GINS2, GINS4, GIPC1, GIPC2, GJB1, GJC2, GLB1, GLB1L, GLMP, GLO1, GLT8D1, GLYCTK, GM2A, GMEB1, GMNN, GMPS, GNAI2, GNPAT, GNPTAB, GOLGA8A, GPATCH1, GPATCH8, GPC1, GPC3, GPER1, GPHA2, GPR107, GPR153, GPS1, GPX2, GPX3, GRB7, GREB1, GRN, GSDMD, GSN, GSTK1, GSTM4, GSTO1, GSTT1, GTF2I, GTSE1, GUCD1, GUSB, GXYLT1, GYG2, H1-10, H1-2, H1-3, H1-4, H2AC14, H2AC20, H2AC8, H2AZ2, H3C3, H4C3, H6PD, HAAO, HACD2, HACD3, HADHA, HASPIN, HAUS1, HAUS3, HAUS5, HAUS6, HAUS7, HAUS8, HBQ1, HCFC1R1, HDAC10, HDAC6, HDGFL2, HDHD2, HDHD3, HECTD1, HELLS, HELZ, HEPACAM, HERC1, HES4, HES6, HEXD, HGD, HGSNAT, HIC2, HIF1A, HJURP, HLF, HLTF, HMGA2, HMGCR, HMGCS1, HMGN2, HMGN3, HMGXB4, HMMR, HMOX1, HNF1A, HNRNPDL, HNRNPUL2, HOOK3, HOXA4, HOXC5, HOXD3, HP, HPN, HPX, HRAS, HROB, HS1BP3, HSD17B2, HSD3B7, HSDL2, HSP90AA1, HSPA4L, HSPB1, HSPG2, HSPH1, HTT, HUNK, HYAL1, ICAM3, ICMT, ICOSLG, ID1, ID2, IDH2, IFFO1, IFI6, IFITM2, IFT122, IGDCC3, IGF1R, IGF2, IGF2BP1, IHH, IL10RB, IL11RA, IL17RA, IL17RE, IL1R1, IL1R2, IL1RAP, IL1RN, IL22RA1, IL40, INCENP, INIP, INPP5D, INTU, IPO8, IPO9, IQGAP2, IQGAP3, IQSEC1, ISM2, IST1, ITFG2, ITGA1, ITGB2, ITGB3BP, ITGB4, ITGB5, ITIH3, ITM2B, ITPR2, ITSN1, JAK1, JAK3, JMJD8, KANK1, KANK2, KANK4, KANSL3, KAZALD1, KBTBD7, KCNG2, KDELR1, KDM2B, KIAA0319L, KIAA0586, KIAA1671, KIF11, KIF14, KIF15, KIF18A, KIF1B, KIF20B, KIF22, KIF23, KIF4A, KIFBP, KIFC1, KIFC2, KISS1R, KITLG, KLB, KLC4, KLF3, KLHDC2, KLHDC4, KMT2A, KMT2C, KMT2E, KMT5C, KNG1, KNL1, KNTC1, KPNA3, LAD1, LAMC1, LANCL1, LARGE1, LARGE2, LARP7, LARS2, LCOR, LDLR, LDLRAD4, LEAP2, LEPROTL1, LETMD1, LGALS2, LGALS3BP, LGR4, LIG1, LIMA1, LIPC, LITAF, LLGL2, LMAN2L, LMF2, LMNB1, LMO7, LMTK1, LONP2, LPCAT1, LPIN3, LRG1, LRP3, LRPAP1, LRR1, LRRC14, LRRC23, LRRC40, LRRC45, LRRCC1, LSM11, LSM7, LSS, LTB4R, LTBP3, LTBR, LUC7L3, LUZP1, LYN, MAB21L4, MAEA, MAGED1, MAGED2, MALSU1, MALT1, MAN2B2, MAP3K1, MAP3K3, MAP3K4, MAP3K6, MAP4K4, MAPK14, MAPK3, MAPRE2, MAPT, MARVELD3, MAST4, MASTL, MAT1A, MATN3, MATR3, MBD3, MBNL3, MBOAT7, MCCC1, MCHR1, MCM10, MCM2, MCM3, MCM4, MCM5, MCM6, MCM7, MCM8, MDH1, MED24, MED4, MEIS2, MELTF, MERTK, METAP2, MFAP1, MGAT4B, MGAT5, MGME1, MICB, MICOS10, MIMS2, MINK1, MIS18A, MIS18BP1, MIXL1, MKI67, MLH3, MLLT6, MLXIPL, MMAB, MMP15, MMS22L, MND1, MNS1, MOB3A, MOGAT2, MOGAT3, MOV10, MPC1, MPDU1, MPHOSPH6, MPHOSPH9, MPRIP, MR1, MRAP, MRE11, MRFAP1L1, MRNIP, MRPL27, MRPL40, MRPL43, MRPL46, MRPL55, MRPS26, MRPS34, MRTFB, MSH2, MSH3, MSH6, MSMO1, MT-ATP8, MT-ND4L, MT-ND6, MT1E, MT1F, MT1G, MT2A, MTARC1, MTBP, MTCH1, MTF2, MTHFD1, MTUS1, MUL1, MVB12B, MVD, MVK, MVP, MXD4, MXRA8, MYBL1, MYBL2, MYH10, MYL6B, MYLK, MYO19, MYO5C, MYO7A, MYOM1, MYORG, MYRIP, MZT2B, NAA38, NAALADL1, NAB1, NACC2, NAGPA, NAP1L4, NARF, NASP, NAT14, NAT8, NBEAL2, NBL1, NCAPG, NCAPH, NCAPH2, NCLN, NCOA4, NCOR2, NDC80, NDRG1, NDRG2, NDRG3, NDST1, NDUFA10, NDUFA11, NDUFA2, NDUFA9, NDUFB10, NDUFB2, NDUFB8, NDUFC2, NDUFS5, NEB, NECTIN2, NECTIN3, NEDD4L, NEDD8, NEDD9, NEIL3, NEK6, NEK8, NEK9, NELFB, NENF, NEO1, NEU1, NEU4, NF1, NFATC2, NFATC2IP, NFE2, NFIA, NGEF, NHERF1, NHLRC3, NID1, NINJ2, NIPBL, NIPSNAP1, NKD1, NKTR, NLGN2, NME1-NME2, NME4, NMI, NMT2, NNT, NOD1, NOL4, NOP56, NOP9, NOS1AP, NOS2, NOSIP, NOTCH1, NPAT, NPC1L1, NPC2, NPEPPS, NPNT, NPTXR, NR1D2, NR2F1, NR2F2, NR2F6, NR3C1, NRBP1, NRDC, NREP, NRGN, NRIP1, NRM, NRP1, NSD2, NSDHL, NTAN1, NTHL1, NUBP2, NUDCD3, NUDT1, NUDT16L1, NUF2, NUMA1, NUP107, NUP210, NUP214, NUP43, NUP62, NUP85, NUSAP1, NXN, OAS3, OAZ2, OBI1, OBSL1, ODAM, OFD1, OGFOD3, OGFR, OGG1, OIP5, OLFML3, OPLAH, ORAI3, ORC1, ORMDL2, OSBPL10, OSBPL3, OTULINL, OXER1, OXR1, P2RY8, P3H4, PACSIN3, PAFAH1B3, PALM, PALM3, PALMD, PALS1, PANK2, PAQR4, PAQR7, PAQR8, PARD6A, PARP14, PARP2, PARPBP, PASK, PBK, PBLD, PBX3, PBXIP1, PCED1A, PCLAF, PCM1, PCNA, PCNT, PCOLCE, PCSK9, PCYT1B, PCYT2, PDE11A, PDLIM2, PDPR, PDS5B, PEAK1, PEBP1, PEG10, PET100, PEX1, PFDN5, PGAP1, PGC, PGP, PGPEP1, PGRMC1, PHACTR2, PHF11, PHF14, PHF19, PHF3, PHF6, PHIP, PHLDB1, PHLDB2, PHLPP1, PHRF1, PHTF2, PHYHIPL, PIAS4, PIDD1, PIEZO2, PIF1, PIGQ, PIGT, PIGX, PIGZ, PIK3R4, PILRB, PIN1, PIP4P1, PIPOX, PITPNM2, PIWIL2, PKD1, PKM, PKMYT1, PKN2, PKN3, PKP2, PKP4, PLA2G12B, PLA2G15, PLA2G2A, PLAAT3, PLCXD1, PLD1, PLEKHA6, PLEKHB1, PLEKHG3, PLEKHJ1, PLK1, PLLP, PLOD1, PLPP3, PLXNB1, PLXNB2, PMF1, PMM1, PMP22, PNKD, PNKP, PNN, PNPLA3, PNPLA6, POC1A, POLA1, POLA2, POLB, POLD1, POLD3, POLDIP3, POLE, POLQ, POLR2A, POLR2E, POLR2J, POLR2L, POLRMT, POMGNT2, PON2, POP5, POP7, POU2F1, PPFIBP2, PPHLN1, PPIG, PPIH, PPP1R12A, PPP1R12B, PPP1R16A, PPP1R37, PPP1R3C, PPP1R9A, PPP2R1B, PPP2R5D, PPP4R2, PPT1, PRADC1, PRC1, PRCP, PRDX1, PRELID3A, PRF1, PRIM2, PRKCA, PRKD3, PRMT2, PRMT7, PRODH2, PROS1, PROX1, PROZ, PRP4K, PRPF19, PRPF3, PRPF38A, PRPF40A, PRPF6, PRR11, PRR12, PRRC2C, PRRG4, PRXL2A, PSD3, PSMB6, PSMB9, PSMC1, PSMC3IP, PSMD1, PSMD3, PSME2, PSPC1, PSRC1, PTCD3, PTK7, PTMA, PTPN18, PTPRM, PTPRS, PTPRU, PTTG1, PURA, PXMP2, PYGL, QDPR, QPRT, QTRT1, RAB11FIP1, RAB11FIP3, RAB11FIP4, RAB12, RAB15, RAB17, RAB42, RAB8A, RABEPK, RABGAP1, RABL6, RAD18, RAD21, RAD23A, RAD51, RAD51AP1, RAE1, RALGAPA1, RALGAPA2, RANBP1, RANBP3, RANGAP1, RARRES2, RASL10B, RASSF4, RAVER1, RBIS, RBL1, RBM10, RBM25, RBM33, RBM4, RBM43, RBP5, RBX1, RCCD1, RDH11, RDM1, RDX, RECQL4, RECQL5, REEP4, REEP6, REL, RELA, RELL1, RELN, RERE, REST, RETREG2, RETREG3, REV3L, RFC1, RFC2, RFC3, RFC4, RFC5, RFX1, RFX2, RGS12, RGS3, RHBG, RHOBTB1, RHOBTB2, RHOT2, RIC8A, RIF1, RIMS3, RMDN2, RMI2, RNASEH2A, RNASEH2C, RNASET2, RNF121, RNF144A, RNF145, RNF167, RNF168, RNF208, RNF213, RNF26, RNF43, RNFT2, ROCK2, ROGDI, RPA1, RPA3, RPRD2, RPS27L, RRAGD, RRBP1, RRM1, RRM2, RRP36, RRP7A, RSRC1, RSRC2, RTF2, RTKN2, RUSC1, RXRA, RXRB, S100A1, S100A13, S100PBP, SAA4, SAAL1, SAC3D1, SAMHD1, SAMM50, SARDH, SARS2, SASH1, SASS6, SAT2, SCAF11, SCAMP4, SCAPER, SCARA3, SCD, SCGN, SCN1A, SCN1B, SCN9A, SCRIB, SCRN2, SDC1, SDHA, SELENBP1, SELENOO, SELENOW, SEMA3A, SEMA3G, SEMA6A, SEMA6B, SEMA6C, SERGEF, SERPINA11, SERPINA4, SERPINA5, SERPINA6, SERPINA7, SERPIND1, SERPINF2, SETBP1, SETD5, SF3B1, SF3B3, SFI1, SFXN2, SFXN3, SGK1, SGK2, SGO1, SGO2, SGSM2, SH2B1, SH3BP1, SH3BP2, SH3BP5L, SH3PXD2A, SHANK2, SHF, SHISA5, SHPK, SHROOM1, SIDT2, SIGMAR1, SIK2, SIPA1, SIVA1, SKA1, SKA2, SKA3, SKAP2, SKI, SKP2, SLC13A3, SLC13A5, SLC16A13, SLC16A3, SLC16A9, SLC22A1, SLC22A7, SLC23A1, SLC25A1, SLC25A10, SLC25A11, SLC25A20, SLC25A42, SLC25A45, SLC25A47, SLC26A1, SLC26A6, SLC27A3, SLC27A5, SLC29A4, SLC2A14, SLC2A2, SLC2A3, SLC2A4RG, SLC30A10, SLC30A3, SLC35B4, SLC37A4, SLC38A10, SLC38A11, SLC38A12, SLC39A1, SLC39A4, SLC44A4, SLC46A1, SLC47A1, SLC5A11, SLC5A6, SLC5A9, SLC61A1, SLC66A2, SLC67A1, SLC68A1, SLC6A14, SLC7A5, SLC7A6, SLC7A6OS, SLCO2B1, SLCO4A1, SLCO4C1, SLF1, SLF2, SLX4, SMAGP, SMARCA1, SMARCA4, SMARCC2, SMARCD2, SMC1A, SMC2, SMC3, SMC4, SMCHD1, SMCO4, SMG6, SMG9, SMIM24, SMIM29, SMLR1, SMO, SMOC1, SMPD4, SMYD3, SNAP29, SNRNP25, SNRNP48, SNRPE, SNRPN, SNTB2, SNURF, SNX10, SNX17, SNX22, SNX8, SOAT1, SOAT2, SON, SORBS1, SORBS2, SORBS3, SORT1, SOX5, SOX6, SPAG5, SPAG7, SPARC, SPATA20, SPATA33, SPATS2, SPC24, SPC25, SPDL1, SPECC1, SPG7, SPIN4, SPIRE2, SPOUT1, SPR, SPTLC3, SQLE, SREBF2, SREK1, SRR, SRRM1, SRRM3, SRRT, SRSF11, SRSF5, SRSF6, SSC4D, SSUH2, SSX2IP, ST3GAL6, STARD3, STARD9, STAT3, STAT5A, STIM1, STK3, STK38, STMN1, STX10, SUGP1, SUGP2, SULT2A1, SUMF1, SUMO2, SUMO3, SUOX, SUPT16H, SUPT6H, SUSD2, SUV39H1, SUZ12, SV2A, SVIP, SYMPK, SYN3, SYNE2, SYNE4, SYNGR2, SYNRG, SYT8, SYTL2, TACC1, TAF11, TAF1C, TAMALIN, TAOK2, TAOK3, TAPBP, TAS1R1, TBC1D22A, TBC1D5, TBC1D9, TBCD, TBX10, TBX2, TBX3, TBX4, TCEA3, TCF19, TCF7, TCHP, TCOF1, TEAD1, TEAD4, TECPR1, TEDC1, TEDC2, TET1, TF, TFDP2, TFPI, TGFBR3, TGOLN2, THEM6, THOP1, THRAP3, THYN1, TIA1, TICRR, TIGD3, TIMELESS, TIMP2, TINAGL1, TIPE1, TIPE3, TJP2, TJP3, TK1, TKFC, TKT, TLCD4, TLE5, TLN2, TM4SF1, TM7SF2, TMEM106C, TMEM107, TMEM109, TMEM11, TMEM121, TMEM132A, TMEM135, TMEM141, TMEM161A, TMEM164, TMEM165, TMEM169, TMEM179B, TMEM181, TMEM184B, TMEM201, TMEM205, TMEM221, TMEM223, TMEM245, TMEM37, TMEM38A, TMEM41A, TMEM45B, TMEM51, TMEM53, TMEM60, TMEM63A, TMEM82, TMEM97, TMEM98, TMPO, TMT1B, TMUB2, TNFAIP3, TNFRSF10C, TNFRSF11A, TNFRSF14, TNFRSF19, TNFSF14, TNS2, TOMM7, TOP2A, TOP3A, TOPBP1, TOPORS, TOR1AIP2, TOR3A, TOR4A, TP73, TPGS2, TPI1, TPM1, TPR, TPRN, TPX2, TRA2A, TRAIP, TRAPPC2L, TRIAP1, TRIM14, TRIM24, TRIM26, TRIM50, TRIM56, TRIM71, TRIP11, TRMT5, TRMU, TRPM7, TRPV4, TSEN54, TSHZ1, TSPAN4, TSPAN6, TSPAN9, TSR2, TTC1, TTC31, TTC38, TTC39C, TTC6, TTF2, TTI1, TTLL4, TTLL5, TTR, TUBA1B, TUBB, TUBB1, TUBB4B, TUBD1, TUBG1, TUT4, TUT7, TWF2, TXNDC16, TYMS, UACA, UBA7, UBAC1, UBAP2, UBAP2L, UBE2L6, UBL7, UBN1, UBR7, UCK1, UGT2B10, UHMK1, ULK1, ULK4, UMPS, UNC45A, UNC93A, UNG, UPF1, UPK3A, UQCR10, UQCRQ, USP1, USP18, USP2, USP37, VANGL1, VARS2, VAV3, VCF2, VDAC3, VIL1, VPS13C, VRK1, VRK3, VSIG10, VSNL1, VWA1, VWCE, WAPL, WDHD1, WDR54, WDR62, WDR72, WDR76, WDR83OS, WDR90, WEE1, WHAMM, WNK2, WWC1, WWTR1, XBP1, XPO1, XRCC1, XRCC2, XRCC3, YEATS4, YIF1A, YLPM1, YTHDC1, YTHDF3, ZBED1, ZBTB33, ZBTB38, ZBTB40, ZBTB47, ZC3H13, ZC3H18, ZC3H4, ZCCHC2, ZDHHC9, ZER1, ZFHX3, ZFYVE16, ZFYVE19, ZFYVE21, ZGRF1, ZKSCAN1, ZMYM3, ZNF101, ZNF106, ZNF205, ZNF207, ZNF217, ZNF219, ZNF236, ZNF264, ZNF3, ZNF318, ZNF331, ZNF358, ZNF362, ZNF367, ZNF385B, ZNF397, ZNF407, ZNF426, ZNF43, ZNF440, ZNF444, ZNF483, ZNF512, ZNF524, ZNF620, ZNF675, ZNF69, ZNF692, ZNF703, ZNF714, ZNF724, ZNF790, ZNF827, ZWINT
